Gene lists read by software from the paper's tables and supplementary files (Rummagene). Names were converted to human gene symbols, whatever the organism studied; row order is not kept.

Genes (13): CTNNB1, PRKCQ, NOG, NTRK3, ACVR1, NR5A2, TERT, PRKD1, WNT6, FZD9, BMP4, MAP2K3, PDGFA
Column: mmc1.pdf-1-Symbol

Paper: PMC11647166
